Source: Rummagene, which extracts columns of genes from supplementary tables. Genes are given as human symbols even where the study used another organism, and not in the table's order.

Genes (6): CNR1 FAAH MGLL NAPEPLD RPL38 TBP
Column: Table_2.docx-0-Unnamed_0
Caption: L38, and ATP5e. Forward and reverse primer sequences used for amplification are presented in **Table S2**  Click here for additional data file

Paper: PMC8382141
